Paper: PMC12408823
Gene lists read by software from the paper's tables and supplementary files (Rummagene). Names were converted to human gene symbols, whatever the organism studied; row order is not kept.

Column: 44324_2025_79_MOESM1_ESM.pdf-4-Unnamed_1
Genes (9): SELL, GSTA1, LUM, CD300LG, LRP8, PDE6D, IL1R2, PROC, MYL4

Column: 44324_2025_79_MOESM1_ESM.pdf-4-Unnamed_2
Genes (8): CFHR5, MAPK6, UGT1A6, POU2F1, LUM, GHRH, SPARC, MYL4

Column: 44324_2025_79_MOESM1_ESM.pdf-7-Standardized_Coefficient_2
Genes (5): NOTUM, IFNA16, GPX5, LARGE1, ICAM1

Column: 44324_2025_79_MOESM1_ESM.pdf-7-Unnamed_3
Genes (8): S100A12, RAMP3, FMO3, IL2RA, FCGR2B, PSMB5, GSTM1, IFNA16

Column: 44324_2025_79_MOESM8_ESM.xlsx-Table_S7F-Unnamed_5
Genes (26): MTAP, C9, AKR1C4, GBA3, PSAT1, TGFB3, PIPOX, AOC2, SULT2A1, PNMT, S100A12, PTS, NLRP1, SDSL, IL12RB1, IP6K2, ITGA6, IL2RA, IL4, PROK1, FCGR2B, GPNMB, PRC1, FMO3, ACSS2, PSMB5
